Paper: PMC12488490 (part 2 of 2)
Gene lists read by software from the paper's tables and supplementary files (Rummagene). Names were converted to human gene symbols, whatever the organism studied; row order is not kept.

Column: 41564_2025_2128_MOESM4_ESM.xlsx-Fig1B-quiescent_HIV_vs_72hpi_H-Quiescent_HIV_infected_vs_72hpi_HIV_infected_in_proliferative_media_upregulated_genes
Genes (268): IL7R, CTSF, HEATR4, PNPLA7, RASGEF1A, HHEX, RAMP3, KCNAB1, MYLIP, PMEPA1, NUAK2, PSMA5, ZNF14, PINK1, ZNF550, TSC22D1, CXXC5, CCL1, NOXA1, CPNE7, ZNF239, DOK6, CCDC121, PLD1, DAPK1, ADGRG1, NBPF19, MYH3, RORC, TIPARP, MCOLN3, KLHL31, BMF, PIK3IP1, DCUN1D2, DIP2C, SELENOM, SIGLEC6, MAP3K8, PLEKHG5, FKBP11, DISP3, PARP8, PPP2R2B, ARHGAP39, TC2N, TIAM1, ZNF565, KIT, RGS11, ATP1A4, PROX2, FOSB, PCED1A, RALGPS1, BTD, DBH, TMEM45B, ATP8B4, SLC16A6, CFAP44, NPTXR, CACNA1D, ZNF425, DNAJB13, NMUR1, ADAM12, KRT1, PRRT2, HLF, AR, RAPGEF6, LDLRAD3, NYAP1, KLRB1, FNDC3B, MYC, JAG2, FBXO2, TCP11L2, CREBRF, NR1D2, LY9, EIF4EBP3, KRT81, DMWD, IL23R, CXCR6, ADGRE1, VSIG1, ATM, RASGRF2, NTRK2, RGS1, RYR3, THRA, CLNK, TAS2R4, LIM2, CLIP4, COL4A4, DYRK2, HOXB6, PATJ, NCAM1, ITGA6, ADARB2, MAML3, RAB6B, MEIS3, METRN, CASQ1, VIPR1, DNAJB9, KLHL24, RNF43, NPIPB9, CLDN9, ERO1B, HDAC5, EPHX1, RUNX2, TLE2, CAMK2N1, PTGS2, ZNF585B, HOPX, RIN1, SLC29A2, FYCO1, CD79A, DSC1, LRRC56, NKD1, VSTM2L, MEGF6, HAGHL, SIGLEC7, CA11, ZNF555, IL17RB, AK5, ANXA1, PRX, PRSS57, MSC, CLIP2, KLRG1, ZNF75D, CYB561, SGK3, DMPK, CCND1, LYPD3, ACVR2A, HPGDS, TLR5, CDC14A, STARD9, PLA2G4A, OR10H1, PTCH1, PIK3AP1, B3GNT7, PTGDR2, F2RL1, ADAMTS17, ZBTB20, KIFC3, ERN1, WNT7A, KRT86, EPPK1, ZNF540, FOXO4, ACE, TFAP2E, AMY2B, ANPEP, GREM2, ZNF652, TYROBP, TENM1, ARSG, TGIF1, PFN2, ZNF460, ZNF546, MVB12B, TGFBR3, CHMP7, ASIC3, B3GALT2, GLI1, ADGRG2, CALY, ADA2, FCGBP, ETFBKMT, MASP2, ZNF821, IL5, MYOM1, NOG, KCNMA1, EPHA4, CDC42BPG, IL3RA, SOX13, MXI1, EVC, KCNN1, CHDH, ZNF502, PDLIM4, CDKL4, ADGRL2, SH2D1B, FXYD7, CFH, MGLL, SMIM10L2A, TNFRSF11B, TFPI2, PTPN13, BAIAP3, ZNF221, FUT7, APBA2, FAM8A1, SCART1, AXIN2, PDCD4, ETV1, PPP1R26, NELL2, TMEM150A, LMTK3, ZBTB37, FBXO32, ABCA2, HRH1, UNC45B, NRIP2, TBL1X, C3, SMARCD3, SEMA4G, ZEB2, CDH26, CD300A, MORN3, MATK, SCNN1D, GIPR, RGS18, GNG7, ST8SIA6, WNT10A, TMEM220, MMP24, H3C6, GZMK, ZFYVE28, SNED1, SUSD4, CBX7, ST8SIA1

Column: 41564_2025_2128_MOESM4_ESM.xlsx-Fig1B-quiescent_HIV_vs_72hpi_-1-Quiescent_HIV_infected_vs_72hpi_HIV_infected_in_proliferative_media_downregulated_genes
Genes (1136): MLLT3, PSMA2, AUNIP, PPP4R4, TCEA3, DPCD, KIF4A, PLOD2, NCAPD3, EBP, ANP32E, FZD8, ANP32B, RAN, CDCA2, HILPDA, GINS1, ERICH5, GADD45A, SYT11, POLA2, ZWINT, SSC5D, EPDR1, FAR2, CEP128, HPCAL4, NENF, LRP4, CABYR, CCND3, E2F7, STC2, NCAPG, LYPD5, CEP55, RAB13, PLS3, SMS, COMMD4, DACT3, WEE1, SMC4, CENPN, APOLD1, SLC16A1, JPT1, SCD, CMPK2, FANCB, IQCC, GMPR, IKBIP, PHF19, RAPH1, KCNG3, NUDT6, ADGRG6, TPX2, CENPF, SH3RF3, FAAP24, STOX1, DPYSL2, TK1, FSTL1, MTFR2, CNTLN, CSTF2, DHRS2, PARD6G, CYBB, IFT122, ST3GAL4, HSF4, SEC31B, GSTZ1, PLXNB3, NSD2, KIF24, LRRN1, GLB1L2, MTHFD2, APOO, MTX2, HASPIN, ZC3HAV1L, PTK7, NREP, NPM2, KNTC1, MDM2, PROM1, SLC8A1, DSCC1, TPM4, KIF2C, TCEAL9, ARL13B, CHRNA6, EIF4EBP1, POLD3, TUBA4A, PLEK2, BOLA3, SIVA1, NCAPD2, MICAL2, BRIP1, MCM6, MAPKAPK3, GAPDH, LRP5, LPIN3, CDC7, ASF1B, PPL, MAD2L2, DEPDC1B, SGO1, IL1R2, REEP2, KNL1, YWHAH, ZDHHC12, KPNA2, SSX2IP, CPNE2, STRADB, POC1A, MT2A, CENPS, ADM, EMP1, ABHD5, SPA17, MPDU1, MAP7, SEMA7A, FAM114A1, QPRT, JADE3, NHSL3, NCAPH2, MAPK11, SDK1, ARHGEF37, NICN1, DBF4B, KIF18A, ERCC6L, CHCHD2, VDR, HSPA2, CCDC34, SEM1, TACC3, RIBC2, PLEKHG1, APOBEC3B, NPTX2, MARCKS, FNBP1L, PKIA, ADGRA2, CEACAM1, REXO5, B3GNT5, PKM, GUSB, PNMA2, PKD1L3, IFNLR1, NASP, HSPG2, OXER1, GINS4, CD38, GGH, CCNE2, NECAB1, BARD1, ANXA2, TMSB10, EFHD1, FAM124B, IRF4, ARL11, MYO1B, VLDLR, DNAI3, PRR11, GGCT, MAP7D2, FGGY, FOSL1, COQ2, CDC25C, RMI1, DOCK3, FANCG, TIMM44, MRPL27, TANC1, ARHGAP11A, WFDC2, PDSS1, DPP3, CCNB2, SLC25A34, LGALS9, HADH, CTDSPL, DENND6B, JDP2, PIF1, CES4A, SNRNP25, RBBP8, RNASEH2A, SNRPA, BLM, FFAR3, FABP5, CKS1B, KIF20B, LDHA, IL1B, FCGRT, RFC5, PRIM1, ME3, CRIP1, ATRNL1, PRRT4, PAK6, EAF2, FOXRED2, RPA3, ARHGEF39, MAD2L1, GLYCTK, HBEGF, ARHGAP19, CPPED1, CKAP2L, TUBB4B, GTSE1, SPATC1, BCAT1, TMEM237, KNSTRN, CEP57L1, NTAQ1, BYSL, PLEKHA7, NUF2, DDIT4, OSBPL10, DSP, DTYMK, MRPL37, CENPE, H2AC20, PPP1R3C, HPDL, GALNT18, CDKN2C, PSMC3IP, PTMS, MCM10, DDIAS, DNMBP, DPF1, SERPINE2, MIS18A, ZBTB32, PERP, KCNJ11, H2BC11, CENPI, FBLN2, GPSM2, EPS8L2, LAMB3, UBE2T, FANCA, LMCD1, COL6A3, H1-2, GAP43, MAP2, LRRCC1, CBX5, POLE2, LSM2, MCM7, CCNB1, PLK2, ARL6IP1, MELTF, EXO1, ENC1, GBE1, KL, EZH2, E2F2, MYCL, CPS1, WDR62, RAB11FIP1, CDCA8, FOXP3, FHL2, YWHAE, CRISPLD1, ALYREF, GMNN, CENPK, FMN1, BUB1B, LMNB2, NCAPG2, UBE2C, RCC2, CLMN, ADD2, ATAD5, KEL, ADAMTS15, PROS1, FAT1, DSN1, STAG3, SMTN, SAAL1, TRA2B, DUT, FERMT1, HMGN1, SLC27A2, CHN1, NDC80, SCML2, TOPBP1, MYLK2, PSMB8, C1QL1, POU5F1, PLAU, CCNA2, USP1, H2AZ1, TIMM23, MCM5, ACTG1, HMGB2, NYNRIN, B4GALT6, HMMR, PBK, DHFR, SNRPD1, RUMY4, CALHM6, DNM3, YEATS4, SPATS2L, MYBL2, CDCA4, ANKRD37, CENPQ, FEN1, PCGF2, NCAPH, NRROS, UQCRQ, MZT1, PI4K2B, PPP2R1B, CCNE1, PCSK6, RACGAP1, BTLA, SLC35F2, TRAIP, ZNF860, CCDC15, INAVA, SHMT1, ENPP6, LMNB1, SLC19A1, TXNDC17, UNG, PHGDH, CABLES1, OXCT2, RRM1, GPT2, LAMP3, PCBD1, ANGPTL2, KCNN4, LGALSL, GOT1, GSDME, POLD1, STRIP2, LIMA1, SOCS1, SERPINE1, FANCD2, RFC3, COL19A1, SCCPDH, CENPM, REC8, GLT1D1, KIFC1, HMGA1, CBR3, FOSL2, FAM174B, GINS2, TMPO, NAPSA, IMPA2, CDCA7L, PLK4, SAE1, PLAGL1, LRR1, NDUFA7, NDFIP2, LRRC32, DHRS7B, TFRC, IL2RA, ZCCHC12, DMC1, TSHR, TP53I3, SUV39H1, SGCB, ELOVL7, TLX2, CGREF1, ABHD17C, RPL39L, DDB2, PTGFRN, MAST2, COL27A1, DTL, PAK1, DDX39A, RBBP7, TNFRSF1B, MCM2, CAVIN3, MYO1G, GPC1, KLRG2, RFC4, BCL2L12, LIMS2, MEAK7, TTK, COCH, IL1A, PRELID2, GLB1L, ARFGEF3, ADGRA3, LSM5, KLHL23, SNRPA1, POU2AF1, TP53I11, ACAA2, ZNF492, FGF11, CORO1C, APOBEC3C, GRB7, SREBF1, SLC26A4, ITGB3BP, SPRY1, PPIA, SRSF1, DRAM1, MNS1, LIFR, EEPD1, RBMS3, TRIB1, H2AZ2, ZWILCH, MGST2, FAM184A, APOD, SPAG5, POMP, TOP2A, DEK, MYL6B, CHRNA5, LCE1E, RDM1, IFT25, CKAP5, CDKN1A, OR2C3, GUCY1B1, ZNF334, TFEC, DNAJB5, ACTN1, CDK14, GALNT8, E2F1, HPRT1, MYH10, MCM4, RTL8B, PARPBP, LIN9, CD24, SLC35G1, CTSV, MTHFD1, PARVB, KIF15, SGO2, ZNF726, CCDC150, SKP2, RANBP1, NTRK1, MDP1, MKI67, AIF1L, VRK1, FIGNL1, PTPRF, VANGL2, UHRF1, IGF2BP3, PINLYP, DRP2, ZBED2, NET1, SH3RF1, PRADC1, AHCY, ANLN, NUSAP1, ZGRF1, NEK2, CHAF1A, CD70, SLC30A3, MCTS1, BMAL2, ARHGAP11B, SLC17A9, FADS2, QRFP, ACER2, CYP4F3, CMBL, CES3, DYNC2I2, TTF2, SLC25A5, CDCA3, MRC2, EXOSC8, HMGN2, GSTO1, CORO1B, VANGL1, ZG16B, CCNG1, XPNPEP2, EME1, SLC15A3, HJURP, ESRP1, CTLA4, FAM81A, TMEM132A, SMIM24, GPAT2, TIPIN, SLC43A3, MYO1E, ACTG2, CLDN1, HMGB1, LIG1, SHCBP1, ASRGL1, STAC3, SOX4, PRDX3, CDC25A, PSRC1, PROCR, MT3, PGF, GPI, MLH1, KIF14, WDHD1, SASS6, NEMP1, HAUS5, TPI1, PTGS1, CDC42BPA, DYNLT2B, SLC45A3, IFI27L1, GTSF1, ST7, HES2, BTBD3, FANCL, VDAC1, TUBB6, DCLRE1B, C2CD4D, NEIL3, FGFR1, SMC2, CCDC171, MKX, FMOD, NTAN1, PFN1, WNT8B, AREG, GALR2, S100A10, PTGIR, PPM1H, AGBL5, COL1A2, DSG2, ACTB, ACBD7, SRSF7, CBX2, NUDT15, TJP2, CRACR2B, PIMREG, NECTIN4, IGFL2, LOXL1, OAS1, IGSF3, RHNO1, CCRL2, TCF19, EVI5, CD80, COL6A2, DPYSL3, CDC42EP4, GPR87, NDN, CTPS1, BRCA2, KIF1A, MZT2B, MRPL13, ADPRH, TEX15, SLC25A10, HOXA4, CHEK2, ZNF273, PIDD1, GSTCD, COTL1, SCARF1, AFF3, ZNF711, ZNF730, PODXL2, STK3, EXOC6B, CFAP58, MEOX1, DCTPP1, RFWD3, SPIN4, IRF8, TUBB3, TMEM92, AURKA, POLA1, LRP1, BCL2L14, HAT1, NID1, GEM, PXT1, DCBLD2, BARX2, LAMA3, BRI3BP, SLC35F3, MELK, GMDS, KIF18B, FZD6, DDX11, CDK2, IGFBP2, WDR76, CLN6, SNCA, CDK1, IFT56, TMEM97, MASTL, B3GALNT1, CTNNAL1, SEPTIN3, SACK1D, CPM, PGRMC1, UBE2S, CENPH, RUMY2, HYCC1, SLC29A1, BIRC5, CASP3, CENPO, DERL3, PLXNA2, PPFIBP1, ADA, SARNP, XDH, NPAS4, USP18, GTF3C6, CDKN3, CARHSP1, ESPL1, GIPC2, CENPP, RAD51B, CALCRL, OIP5, OXCT1, RGS12, OLAH, PHKA1, SYCE2, NCF2, MYB, ARMCX1, DLGAP5, PMAIP1, COX8A, PAX5, CIP2A, DNAJC12, NDC1, TP73, OSM, KCND1, GK, PLXNB2, MYL9, CDCA7, STIL, MEX3A, KIF23, MSH2, DIAPH3, CXCR4, SMPD4, DEPDC1, CKAP2, RAD54B, DNAH11, SKA2, TUBA1C, CSRP2, MMS22L, KIF22, IGFBP4, BUB1, NEURL1B, TUBA1B, FKBP5, BORA, MESP1, MXD3, KITLG, KHDRBS3, BEND4, TNFRSF11A, CDCA5, CCNF, RUMY1, NUP35, TFDP1, MDK, ATF3, DNAH3, APLN, THY1, HAUS1, IDH2, ENO1, IKZF4, PGBD1, SLCO4A1, LIF, AMOTL1, DNA2, CDC45, CFTR, ITGB4, CSPG5, BRCA1, SUV39H2, RGS8, NME1, NUP62CL, SULF2, TONSL, IRS4, H2AX, ESCO2, ORC6, BAIAP2L1, CLDND1, ASPM, FANCC, NUDT1, LINGO1, TSPOAP1, CD9, KANK2, SCG5, CAMK1, APOBEC3H, PSME2, RCCD1, NRSN2, ZNF439, TRIP6, ECT2, TMSB15A, GINS3, GNA15, ACOT7, PRC1, SFXN4, FAM24B, RAD51, PDCD1, PTPRG, GPR161, FDXR, CCDC74A, ATL1, DNAJC6, DUSP4, CD109, RHBDL3, ATP2A1, SANBR, EFCAB11, RRM2, MYO5C, TICRR, TUBB, CRACD, DYRK3, SERPINA1, CDC20, TBC1D8, SPATA7, SKA3, SLC9A5, KRT17, FAM111B, AK4, ZNF704, FANCI, MPP1, POLQ, SPDL1, CLSPN, FOXRED1, E2F8, PAQR4, ZNF367, ARHGAP23, GAS2L3, CD86, PSMD14, MZT2A, TMEM201, BAG2, MACROH2A1, MCM8, GLA, ILDR2, WDR90, TIMELESS, OSGEP, ITPKA, LRRC34, STON1, CYP4F2, ASAP2, CFL1, NUP58, U2AF1, DNMT3B, RBM3, LAPTM4B, PGAM1, KIF11, PPFIA4, RAD51AP1, FXYD2, HMGB3, SLC25A14, MT1E, PROB1, FLT4, STIP1, CABLES2, GNB4, FARP1, TM7SF3, TNFRSF4, PAICS, STAP2, PDLIM7, DNMT1, SEPTIN1, MND1, ABCA12, NUP37, TLCD3A, KBTBD11, LRRC3, RASSF8, TEAD4, CD68, TEAD1, GDAP1, CD93, PKMYT1, CLGN, FBXO5, CEP78, CIB2, PXMP2, BTG3, ERI2, CXCR2, SNRPF, SMC1B, CDT1, PCLAF, TIMM8B, DHCR24, SPI1, TAF5, DONSON, RCC1, GEN1, ORC1, PLTP, KCNQ5, STEAP3, SLC9A7, PRIM2, DENND2B, MAP3K20, DIXDC1, SULT1A1, IQGAP3, GSTM1, CENPA, RUMY3, CKS2, PTTG1, GJC1, IMMP2L, SH3PXD2B, EPHX4, CHAF1B, CENPL, REEP4, F5, MS4A1, PACSIN3, EGFL6, CPXM1, CHAC2, SHISA3, CDKN2D, RMI2, CENPU, EMC9, MACROH2A2, MYOF, KIF7, CA2, ACRV1, HNRNPAB, RASGRP4, HECTD2, ANXA3, LAYN, COX17, CCDC18, RAD54L, MTBP, H1-0, FAS, KIF20A, RECQL4, PIEZO2, TROAP, ICA1L, SLC16A9, FOXM1, INCENP, CYB5R2, STK39, SCN8A, GABRQ, HINT2, IFI30, NEBL, SYDE1, CTSH, NPAS2, EPB41L2, PSMC3, PGLYRP4, PM20D2, RFC2, ENOSF1, HELLS, TRIP13, ATP12A, SNRPG, TRIM15, PHLDA3, CHI3L2, COL5A1, FRMD6, KCNK5, PCNA, CHTF18, SKA1, AIF1, NIBAN2, LCT, PLK1, TUBG1, CIT, ZNF385A, AURKB, ASS1, SAPCD2, NRM, DGAT2, CNTF, RRAD, PRRG4, SMIM10, TYMS, ANKRD9, TMEM106C, NOSTRIN, SPC25, CHGB, FLNC, MZB1, SPESP1, CNN3, CHST2, PDLIM1, CHST3, BSPRY, CD200, SESTD1, RAPGEF4, CLIC4, MOB3B, GNG8, STMN1, RIMKLA, CHEK1, AHNAK2, SLC1A5, SPC24, REEP1, CTTNBP2NL, NRGN, SHC4, F8, LPL, CEL, SRD5A3, ATAD2, IQCN, MCM3, CDC6, LAMC2, DNAJC9, RASAL1, CENPW, TSKU, CPAP, KIF26A

Column: 41564_2025_2128_MOESM5_ESM.xlsx-Fig-2C-source-data-Fig_2C_source_data
Genes (16): IL2RA, CD28, MYC, KLF2, MKI67, NFKB2, CD69, CDKN1A, REL, CD2, TFRC, CDKN2B, TOB1, NFKB1, IL2, CCND3

Column: 41564_2025_2128_MOESM10_ESM.xlsx-Valadkhan_Extended-Data-Fig-1D--gene_name
Genes (127): YIF1B, SINHCAF, GPX7, EXO1, TIPARP, MKI67, MYBL2, FOXM1, E2F2, IQGAP3, MCM3, CAMTA1, RAD51AP1, MMRN1, TOP2A, DTL, RFC2, SMC1A, ZNF165, CENPW, VPS25, SLC29A1, TYMS, HDDC2, MCM4, CCNE2, CDCA7, CALR, BIRC5, ANLN, STT3A, STX11, DYNC2I2, MCM6, SLC35F2, PLK4, C1QBP, GPAT3, ARHGAP21, POLD3, DTYMK, MAD2L2, SLC45A4, FANCI, GPI, ZBTB20, ARG2, SNRPD3, CFH, DGUOK, LCP1, DENND10, TMCO1, WDR76, HELLS, KLF5, P4HB, EMP1, TMOD2, CTDSPL, CASP8AP2, CD38, EEF1E1, COTL1, E2F7, MAD2L1, RAP1GDS1, HLF, INTU, ENO2, ELL2, UHRF1, PCNA, CSGALNACT1, HNRNPA2B1, POGLUT3, MIS18A, DBI, HADH, ACOT7, RPS6KA5, UQCRC1, PLEKHA1, TMPO, TTK, PDK1, PSMB3, RAD51, CKS1B, SLC2A3, UBE2C, PM20D2, NCAPH, TUBB, PDIA6, ASRGL1, SHCBP1, F2RL1, SCML4, SCCPDH, ACTN1, ABHD17C, DHFR, ADA, CEP78, CDC6, NUF2, RNASEH2A, PRDX3, NME1, DDOST, RRM2, RPA3, GMNN, RFC5, RANBP1, E2F8, CTNNAL1, MYH10, ARHGEF5, ARL6IP6, KLHL3, PPIF, CXCR4, HACD3, SEMA4C, LMNA

Column: 41564_2025_2128_MOESM11_ESM.xlsx-Ext-Data_Fig-2C-Extended_Data_Fig_2C_source_material
Genes (99): ITM2B, SCARB1, CAVIN3, KLF2, SMIM10L2A, PLOD2, RAB32, FABP5, GALNT18, TMEM150A, GLB1L2, ABCG2, GPR35, SLC52A1, MAP1B, YPEL3, SMIM10, MYB, COLQ, CLGN, TMEM63A, TCP11L2, MT1G, SMPD3, TMEM221, TNS1, TUBB3, PGGHG, LRFN2, PTGDR2, CXCR6, CDHR2, GRID2IP, YBX2, MC5R, KIF26A, ZBTB32, NLRP6, GLT1D1, EAF2, GATM, SLC35D2, CD96, B4GALT2, KLRB1, ABCA1, RNF144A, TMEM229B, CIART, ACER1, TCEAL9, MYOF, MXD4, TTN, SCML1, TAS2R30, ARFGEF3, TEAD4, CENPV, PMEL, NAPSA, KRT86, RIMKLA, CCNA1, KISS1R, BATF3, AR, ADAMTS10, CUBN, TERT, GPRASP1, E2F5, HILPDA, P4HA2, PFKFB4, LZTS3, ZBP1, CPVL, KCNB1, MAPK12, PDE3B, PTPRO, PTPRF, FCGBP, GPR152, DGKG, SLC36A2, CACNA1D, PYGL, ARMCX1, ZNF467, EPDR1, ANKRD37, NRIP3, TNFRSF10A, AK4, SHB, SLC16A9, B3GALT2

Column: 41564_2025_2128_MOESM13_ESM.xlsx-Ext-Data-Fig-4A-Extended_Data_Fig_4A_-_source_material
Genes (82): NPM3, KIF11, TSPAN31, POLE2, EMP1, CEP55, MCM10, SNRNP25, RACGAP1, RRM1, DST, NUP85, GINS1, RRM2, VRK1, CCNE1, DTL, EVI2A, CDKN3, SLC7A5, CCNB2, HAT1, PMCH, CHEK1, CDC45, CCNA2, PRC1, BUB1, GMNN, MCM2, MAD2L1, DSCC1, RFC3, RFC4, TK1, TNFSF4, DUT, H2BC21, MINPP1, KYNU, FABP5, SMC2, CKS1B, TRIP13, NCAPG, COTL1, ATP5MC3, GINS2, ZWINT, BIRC5, RNASEH2A, GGH, DLGAP5, PCNA, PPIF, MCM4, ALOX5, MSH2, DHFR, AMMECR1, NDC80, H2AC6, FEN1, H2BC12, CSE1L, TYMS, MELK, XK, LEPR, CDC20, MCM5, FXR1, AQP3, CENPM, CDC25A, KIF2C, CDK1, CDC6, BUB1B, VDAC3, MCM6, RBPMS

Column: 41564_2025_2128_MOESM13_ESM.xlsx-Ext-Data-Fig-4B-Extended_Data_Fig_4B_-_source_material
Genes (87): DTL, HLF, USP6NL, ZBTB20, RPS6KA5, MLF1, NCAPH, CKS1B, PTK2, MIS18A, DHTKD1, PM20D2, TC2N, ELL2, PLEKHA1, MMRN1, TSPOAP1, CTNNAL1, FZD7, CYGB, SHCBP1, UQCRC1, EMP1, RFC2, INTU, MCM6, CDCA7, TTK, SLC35F2, EXO1, FOXM1, ELOVL7, GPI, RANBP1, TYMS, TSPAN6, FANCI, KLHL3, GMNN, RFC5, ENO2, MCM3, C1QBP, GALNT14, RBPMS, PDIA6, CDC6, UHRF1, FKBP11, INPP4B, CHRM3, DBI, PPIF, ZC3H12C, ADA, NME1, MYH10, POLD3, PRDX3, HNRNPA2B1, ANLN, TOM1L1, EEF1E1, TUBB, SCCPDH, CFH, AKAP12, PLD1, F2RL1, MAD2L1, MCM4, PRSS23, ABHD17C, GUCY1B1, DTYMK, SCML4, GTF2H2C, MYBL2, ARG2, H2BC21, ASRGL1, SLC29A1, ACOT7, BIRC5, KCNE5, PLK4, RNASEH2A

Column: 41564_2025_2128_MOESM13_ESM.xlsx-Ext-Data-Fig-4C-Extended_Data_Fig_4C_-_source_material
Genes (102): EVI2A, TRIP13, KIF15, VRK1, PCNA, SMC2, CXCL13, CXCL11, CYTIP, VDAC3, OIP5, KIF2C, RBPMS, DUT, CENPM, NUSAP1, PTGS2, ANKRD12, TOP2A, DST, CHEK1, FEN1, HAT1, RACGAP1, PMCH, RRM1, CCNE2, FABP5, GZMB, ZWINT, NUP85, BUB1, EBI3, MCM10, TGFB1I1, NDC80, RNASEH2A, CDC45, CSE1L, PRC1, H2BC21, DHFR, SNRNP25, PPIF, KIF11, KIF18B, CDK1, CDC20, BIRC5, H2BC12, CKS1B, RFC4, CDC25A, GGH, ATP5MC3, TSPAN31, RAD51AP1, MCM4, DSCC1, RFC3, TNFSF4, CDC6, RRM2, APOBEC3B, XK, EMP1, H2AC6, KYNU, GMNN, GINS2, MAD2L1, TNFSF10, DLGAP5, MSH2, CEP55, POLE2, GBP2, CSF2RB, SLC7A5, MCM5, PPFIBP1, NCAPG, TYMS, CCNB2, CCNA2, CCNE1, BUB1B, MCM2, MCM6, FXR1, IL1B, GINS1, AMMECR1, COTL1, TK1, MELK, MINPP1, NPM3, DTL, VNN1, LEPR, CDKN3

Column: 41564_2025_2128_MOESM14_ESM.xlsx-Ext-Data-Fig-5J-Extended_Data_Fig_5J
Genes (5): MYC, KLF2, E2F1, E2F3, E2F2

Column: 41564_2025_2128_MOESM15_ESM.xlsx-Ext-Data-Fig-6K-Extended_Data_Fig_6K_source_material
Genes (14): HSPE1, HNRNPA2B1, EIF4A1, MYC, UTP20, UNG, SNRPA1, MRTO4, UBE2L3, POLD2, RANBP1, SNRPG, NOLC1, EXOSC7

Column: 41564_2025_2128_MOESM17_ESM.xlsx-Ext-Data-Fig-7F-Extended_Data_Fig_7F_source_material
Genes (60): EGR3, SAT1, ATF3, MYBBP1A, DNAJC25, MAN1C1, PI4K2B, LDHA, SLC29A1, IL10RA, PAICS, TNFSF8, CCNB1, OLFM2, BUD13, GNA15, COL6A1, MDGA1, STAT4, HIVEP3, EEF2, GEM, TMEM59L, TFAP4, NOLC1, GNL3, KIF20A, RUMY2, DDX56, TNFRSF10D, SRSF7, DNAH3, JUN, ZNF540, FOSB, LRRN3, KLF2, TSC22D3, MYC, RHOB, TUBB2A, BACH2, DKC1, SERPINE1, HES2, DHRS2, MAML2, UHRF1, HK2, BBC3, SEH1L, WDR4, POLR3G, CDKN1A, FAM216A, HSP90AA1, CD320, RUMY3, PHLDA3, PUS7
